Source: Rummagene, which extracts columns of genes from supplementary tables. Genes are given as human symbols even where the study used another organism, and not in the table's order.

Genes (235): NMU TDG EFNB2 TMEM245 APRT KIF26A MGAT4B SOX9 HES1 GNPTG FRMD8 ADAMTS15 CENPF IRX4 OGDHL NKX2-1 PLSCR4 TSPYL5 FLRT3 PSMB3 GAL HR GRHL3 MSRB3 EPHA3 MEGF10 OBSCN DHFR CAMK4 APBB1 SLPI VIM ADCY1 GLS CTSA DSC2 PELI2 SPRR2A ENC1 GAST SOBP ADAM23 ZNF750 LBR KRT10 STEAP4 OVOL1 NEO1 IQGAP2 RNASEL SCARF2 BMP2 ASB13 FNDC10 KLF4 IRS2 SIPA1L2 STARD9 KRTDAP HLTF SPRR2E ROS1 CALML5 ITM2C EMC10 SERPINB5 DSC3 MTURN PRKCA SKA2 NEFL ATXN1L DENND5B COX7C LYNX1 ZNF608 GJA3 SGK1 NCOA1 ID4 ATL2 PNMA2 DUS1L CD86 TM4SF1 KRT6B CDK6 PPP3R1 YJEFN3 ATL3 HTRA1 SPRYD3 IREB2 TMEM98 VPS4B AP5Z1 PI3 ARL6IP1 ANXA8L1 KRT23 LBH GALNT14 SPRR1B SPRR2G DSG1 LRAT MAL2 SP8 COMTD1 VGLL2 FAM13B GDPD5 TNRC6C MFHAS1 TAMALIN MFSD1 AHRR FBXW4 CDSN MAFB ADAMTS13 KRT16 CYBA RAP2B KRT9 SCEL CDKN2B SYNM MYBL2 DDX39A PABPC4L IRX1 PCLAF LMNB1 GNG2 PERP KRT6A SPRR1A PIDD1 CCDC117 VCAN ATP6V0B SMAD9 EPDR1 KRT6C EPHA4 TFRC SPNS1 PPP2R2C ADGRL3 CA2 DCBLD1 PGBD5 CTSC ST6GALNAC5 BMP6 IGFBP3 SMCR8 EREG HPS1 UFD1 MPP1 SOX2 CDK14 WASF3 NDUFB2 GRIK2 CNOT6 RABL6 TCF7L1 NCAPG PHLPP2 KRT17 MAB21L1 SCML2 SPRR2D ID2 WEE1 DSG3 BCL6 GINS2 USP13 DUSP8 DCP2 CDKN1B FMR1 PYGB KIF20A PIGW HMCN1 COMMD9 AGO4 PPP1R15B ERRFI1 ZBTB5 CHD7 ELL2 ANKRD52 ITGB8 SDC2 FZD7 FBP1 ASPM ZFHX4 GIGYF1 TRPS1 METRNL SBSN LAMA1 RUNX1 CCNF BCL2L11 MARCKS E2F1 ZNF367 TACSTD2 DAPK1 TWIST1 ALG8 NXPH4 ITGA6 TAS1R1 PRICKLE1 NEK7 MCM4 SRRM3 SECISBP2 DEPDC1 EEIG2 PPIF ATP5MF SPON1 ATXN7L3B NPEPPS ZNF711
Column: supp_gad.306241.117_Supplemental_306241_TableS1.xlsx-Upregulated-Genes_increased_with_shKMT2D_in_HaCaTs_p_0_1
Caption: Supplemental Material

Genes (67): ITGB8 DSG3 CDKN2B TSPYL5 OGDHL IRS2 KRT23 ROS1 SPRR1A KRT10 NPEPPS VPS4B SPRR2G KRT6C ERRFI1 CHD7 SPRR1B PERP MAL2 SRRM3 NEFL RAP2B EREG ZNF711 GLS METRNL SERPINB5 DSC2 NDUFB2 ADAMTS15 DCP2 KLF4 DCBLD1 KRT17 ADGRL3 DSG1 VCAN ITM2C RUNX1 KRT6A PI3 ATXN7L3B CDK6 LBH FRMD8 CYBA FLRT3 ZNF750 CDK14 GRHL3 EPHA4 SLPI MARCKS TMEM245 EFNB2 COX7C NEK7 TFRC KRT16 CD86 SGK1 ELL2 DSC3 KRTDAP TDG CA2 SCEL
Column: supp_gad.306241.117_Supplemental_306241_TableS1.xlsx-Upregulated-68_common_genes
Caption: Supplemental Material

Paper: PMC5830930 (part 5 of 5)
